Source: Rummagene, which extracts columns of genes from supplementary tables. Genes are given as human symbols even where the study used another organism, and not in the table's order.

Genes (22): ASPM, AURKA, CCNB2, CDK1, CDKN3, CENPF, DLGAP5, DTL, ECT2, FOXM1, GINS1, GPC3, KIF20A, KPNA2, MKI67, NCAPG, NUSAP1, PRC1, ROBO1, SQLE, TOP2A, TPX2
Column: peerj-09-12197-s001.docx-1-Up-regulated_DEGs_n_22
Caption: predictor for HCC OS and demonstrated its increased expression in early stage of HCC (**File S1**)  Pre-analysis of KPNA2 in HCCPre-analysis of KPNA2 in HCC  Click here for additional data file

Genes (32): ADRA1A, AKR1D1, ALDH8A1, ANK3, APOF, BBOX1, C7, C9, CCL19, CD5L, CDHR2, CETP, CLEC1B, CLEC4M, CRHBP, CXCL12, CXCL14, CYP2C8, CYP39A1, CYP3A43, CYP4A11, DCN, DNASE1L3, DPT, F9, FBP1, FCN3, GBA3, GHR, GLS2, GNMT, GPM6A
Column: peerj-09-12197-s001.docx-1-Down-regulated_DEGs_n_63
Caption: predictor for HCC OS and demonstrated its increased expression in early stage of HCC (**File S1**)  Pre-analysis of KPNA2 in HCCPre-analysis of KPNA2 in HCC  Click here for additional data file

Genes (31): GYS2, HAO2, HGF, HGFAC, HPGD, IGF1, IGFBP3, JCHAIN, KLKB1, KMO, LPA, LY6E, LYVE1, MBL2, MT1G, NAT2, PCK1, PDGFRA, PLAC8, PROZ, RDH16, SDS, SLC22A1, SLC38A4, SPP2, SRD5A2, SRPX, STAB2, STEAP3, TDO2, VIPR1
Column: peerj-09-12197-s001.docx-1-Down-regulated_DEGs_n_63_4
Caption: predictor for HCC OS and demonstrated its increased expression in early stage of HCC (**File S1**)  Pre-analysis of KPNA2 in HCCPre-analysis of KPNA2 in HCC  Click here for additional data file

Genes (19): ASPM, AURKA, CCNB2, CDK1, CDKN3, CENPF, DLGAP5, DTL, ECT2, FOXM1, GINS1, KIF20A, KPNA2, MKI67, NCAPG, NUSAP1, PRC1, TOP2A, TPX2
Column: peerj-09-12197-s001.docx-2-Up-regulated_hub_genes_n_19
Caption: predictor for HCC OS and demonstrated its increased expression in early stage of HCC (**File S1**)  Pre-analysis of KPNA2 in HCCPre-analysis of KPNA2 in HCC  Click here for additional data file

Genes (17): AKR1D1, ALDH8A1, APOF, CYP4A11, DNASE1L3, F9, FBP1, GBA3, GYS2, HAO2, KLKB1, LPA, PCK1, RDH16, SLC22A1, SLC38A4, SPP2
Column: peerj-09-12197-s001.docx-2-Down-regulated_hub_genes_n_17
Caption: predictor for HCC OS and demonstrated its increased expression in early stage of HCC (**File S1**)  Pre-analysis of KPNA2 in HCCPre-analysis of KPNA2 in HCC  Click here for additional data file

Genes (42): ACAA1, ACAA2, ACADL, ACADM, ACADS, ACADSB, ACADVL, ACAT1, ACAT2, ACOX1, ACOX3, ACSL1, ACSL3, ACSL4, ACSL5, ACSL6, ADH1A, ADH1B, ADH1C, ADH4, ADH5, ADH6, ADH7, ALDH1B1, ALDH2, ALDH3A2, ALDH7A1, ALDH9A1, CPT1A, CPT1B, CPT1C, CPT2, CYP4A11, CYP4A22, ECHS1, ECI1, ECI2, EHHADH, GCDH, HADH, HADHA, HADHB
Column: peerj-09-12197-s002.docx-4-Fatty_acid_metabolism_pathway_gene
Caption: primary HCC patients and 41 samples from healthy individuals were enrolled in the study (**Table S1**)  Supplementary tables and figures  Click here for additional data file

Genes (2086): A1BG, AACS, AADAC, AASS, AATF, ABAT, ABCA8, ABCA9, ABCB4, ABCC5, ABCC6, ABCF2, ABHD10, ABHD14B, ABHD18, ABHD3, ACAA1, ACACA, ACAD8, ACADL, ACADS, ACADVL, ACAT1, ACBD4, ACBD6, ACD, ACER1, ACKR2, ACKR5, ACLY, ACOT2, ACR, ACRV1, ACSF3, ACSM2A, ACSM2B, ACSM5, ACTL6A, ACTR8, ACY3, ACYP1, ACYP2, ADA, ADAD2, ADAM33, ADAMTS8, ADAMTSL3, ADARB1, ADCY4, ADGRF5, ADH1A, ADH1B, ADH1C, ADH4, ADH6, ADHFE1, ADI1, ADPRM, ADRA1B, ADRA2B, ADSL, AFM, AFP, AGBL5, AGFG1, AGO2, AGXT, AIF1L, AK3, AKAIN1, AKR1C3, AKR7A3, AKR7L, ALAD, ALDH2, ALDH4A1, ALDH5A1, ALDH6A1, ALDH8A1, ALDOA, ALPL, ALYREF, AMD1, AMY2B, ANAPC1, ANAPC5, ANAPC7, ANG, ANGPTL1, ANGPTL3, ANKLE2, ANKRD24, ANKRD27, ANKRD52, ANLN, ANO1, ANP32B, ANP32E, ANXA10, AOX1, AP3S2, AP4S1, AP5Z1, APBB2, APOA5, APOBEC3B, APOC3, APOC4, APOL6, APOLD1, AQP1, AQP7, AQP9, AR, ARHGAP11A, ARHGAP39, ARHGEF10, ARHGEF15, ARHGEF2, ARHGEF39, ARID3A, ARIH2, ARK2C, ARL6IP6, ARMC7, ARPC2, ARPC3, ARRDC4, ARSD, ASF1B, ASGR1, ASGR2, ASL, ASMTL, ASPDH, ASPM, ASPRV1, ASRGL1, ASTN1, ATAD2, ATAD5, ATIC, ATMIN, ATOH8, ATOSA, ATP1A1, ATP1B3, ATXN3, ATXN7L1, ATXN7L3, AUNIP, AURKA, AURKB, AVPR2, AZGP1, B4GALT3, B4GALT4, BAAT, BAG2, BAIAP2, BAK1, BARD1, BCAS4, BCAT1, BCKDHB, BCL2L12, BCL9, BCO2, BDH1, BEND3, BFSP1, BICD1, BICDL1, BIRC5, BKGD, BLCAP, BLM, BLVRA, BMERB1, BMX, BOC, BOK, BOP1, BORA, BPHL, BRCA1, BRCA2, BRD9, BRI3BP, BRIP1, BRIX1, BRPF1, BSDC1, BTD, BTNL9, BUB1, BUB1B, BUB3, BZW2, C10orf143, C11orf71, C12orf75, C16orf95, C16orf96, C18orf21, C18orf54, C19orf47, C1QTNF9, C1RL, C1S, C21orf58, C3, C4BPA, C4orf46, C5orf34, C6, C7, C8A, C8B, C9orf40, CA5A, CA9, CACYBP, CAD, CALU, CAMK1D, CAMK2B, CAMTA2, CANT1, CAPG, CAPN11, CAPN3, CAPZA1, CARF, CASP2, CASQ2, CAT, CATSPERE, CAVIN2, CBFA2T3, CBLN3, CBR4, CBX1, CBX3, CBX7, CCDC112, CCDC137, CCDC138, CCDC146, CCDC158, CCDC163, CCDC184, CCDC188, CCDC196, CCDC3, CCDC34, CCDC43, CCDC6, CCDC77, CCDC86, CCDC88A, CCDC97, CCL14, CCL20, CCM2L, CCNA2, CCNB1, CCNB2, CCND1, CCNE1, CCNE2, CCNF, CCS, CCSAP, CCT2, CCT3, CCT4, CCT5, CCT6A, CCT6B, CCT7, CCT8, CD14, CD300LG, CD302, CD81, CDADC1, CDC123, CDC14B, CDC20, CDC25A, CDC25B, CDC25C, CDC27, CDC37L1, CDC45, CDC6, CDC7, CDCA2, CDCA3, CDCA4, CDCA5, CDCA7, CDCA7L, CDCA8, CDH23, CDH5, CDK1, CDK16, CDK2, CDK4, CDK5R1, CDKN2A, CDKN2C, CDKN2D, CDKN3, CDNF, CDO1, CDT1, CENPA, CENPE, CENPF, CENPH, CENPI, CENPK, CENPL, CENPM, CENPN, CENPO, CENPP, CENPQ, CENPU, CENPW, CEP131, CEP152, CEP19, CEP250, CEP55, CEP78, CEP97, CERS5, CES2, CES3, CES5A, CFAP119, CFAP57, CFHR2, CFHR3, CFHR4, CFI, CFL1, CFLAR, CGNL1, CHAF1A, CHAF1B, CHD1L, CHD4, CHD9, CHEK1, CHML, CHORDC1, CHP1, CHRNA4, CHTF18, CHTOP, CIB2, CIMAP1B, CIP2A, CIPC, CIRBP, CIT, CKAP2, CKAP2L, CKAP4, CKAP5, CKLF, CKS1B, CKS2, CLDN14, CLDN18, CLEC14A, CLEC1A, CLEC3B, CLGN, CLIC1, CLK4, CLMN, CLPX, CLSPN, CLTA, CLTC, CLUH, CLYBL, CMSS1, CMTM7, CNOT10, CNOT11, CNOT3, CNOT6, CNOT6L, CNOT9, CNPY3-GNMT, CNST, CNTNAP1, COA1, COBLL1, COG1, COIL, COL18A1, COL25A1, COL9A2, COLEC10, COLGALT1, COMMD2, COMMD8, COQ4, COQ6, COQ9, CORO1C, COX18, CPAP, CPB2, CPEB3, CPED1, CPN2, CPO, CPSF3, CPSF4, CPSF6, CPT2, CRBN, CREBRF, CREG2, CRHBP, CRIP2, CRLF3, CRY2, CRYL1, CSAD, CSE1L, CSNK1D, CSPG5, CSTF2, CTDSP1, CTNNA3, CTSF, CTSO, CTSV, CWC27, CXorf66, CYB5A, CYB5D2, CYGB, CYP27A1, CYP2A6, CYP2C8, CYP2C9, CYP2U1, CYP3A4, CYP3A5, CYP4A11, CYP4A22, CYP4F2, CYP4F3, CYP4V2, CYP8B1, CYRIB, CYYR1, D2HGDH, DAAM1, DAND5, DAO, DARS2, DAZAP1, DBF4, DBF4B, DBT, DCAF11, DCAF13, DCAF16, DCAF7, DCAF8, DCLRE1B, DCLRE1C, DCTN2, DCTPP1, DCUN1D5, DDI2, DDIAS, DDN, DDX11, DDX23, DDX27, DDX39A, DDX46, DDX49, DDX52, DDX55, DECR2, DEFB132, DEGS1, DENR, DEPDC1, DEPDC1B, DEPDC5, DEPDC7, DEXI, DGLUCY, DHDH, DHODH, DHRS1, DHRS12, DHRS13, DHRS3, DHTKD1, DHX30, DHX34, DHX37, DHX57, DHX58, DHX8, DHX9, DIAPH3, DIRAS3, DKC1, DLC1, DLEC1, DLGAP5, DLL1, DLL3, DMC1, DMGDH, DNA2, DNAJB9, DNAJC16, DNAJC25, DNAJC7, DNAJC9, DNASE1L3, DNM1L, DNM3, DNMT1, DNMT3A, DNMT3B, DNTTIP1, DONSON, DORIP1, DOT1L, DPF1, DPF2, DPF3, DPH2, DPM2, DQX1, DR1, DRAM1, DRC10, DRD1, DROSHA, DRP2, DSCC1, DSG1, DSG2, DSN1, DTL, DTYMK, DUSP12, DUSP16, DUSP9, DVL3, DYM, DYNC1LI1, DYNC2I2, DYNLT4, E2F1, E2F2, E2F3, E2F5, E2F6, E2F7, E2F8, EAF2, EBF3, ECHDC2, ECHS1, ECI1, ECI2, ECM2, ECRG4, ECT2, EDC3, EED, EEF1E1, EFCAB6, EFCC1, EFNA3, EFTUD2, EGLN3, EHHADH, EHMT2, EIF2B1, EIF2S2, EIF3B, EIF4A3, EIF4EBP1, EIPR1, ELAPOR1, ELFN1, ELN, ELOVL1, EMCN, EME1, EMP1, ENAH, ENDOU, ENG, ENO1, ENTREP2, ENTREP3, EPB41L2, EPHA4, EPHX2, EPM2A, EPRS1, ERAL1, ERCC5, ERCC6L, ERG, ERMAP, ESCO2, ESPL1, ESR1, ETFBKMT, ETFDH, ETFRF1, ETNPPL, EWSR1, EXO1, EXOC3L1, EXOSC2, EXOSC3, EXPH5, EZH2, F11, F12, F7, F8, F9, FAAH, FAAP24, FABP4, FABP5, FABP6, FADS1, FAHD2A, FAM107A, FAM110A, FAM110D, FAM111B, FAM149A, FAM167B, FAM180A, FAM185A, FAM186B, FAM20C, FAM216A, FAM222A, FAM222B, FAM227B, FAM241B, FAM24B, FANCA, FANCB, FANCD2, FANCE, FANCG, FANCI, FARSB, FAS, FAT4, FAXDC2, FBLN2, FBLN5, FBP1, FBXO43, FBXO45, FBXO46, FBXO5, FBXO8, FCGRT, FDX1, FEN1, FGA, FGD4, FGD5, FHIP2A, FIGNL1, FIP1L1, FITM1, FLT4, FLVCR1, FMO2, FMO3, FMO4, FNDC5, FOXK2, FOXM1, FOXO1, FPGT-TNNI3K, FSD1L, FTCD, FTCDNL1, FTSJ1, FTSJ3, FUBP1, FUCA2, FUNDC1, FUT2, FXYD6, FYN, FZD4, G6PC1, G6PD, GABARAPL1, GABRR3, GADD45A, GADD45B, GADD45G, GALNT15, GALNT16, GAPDH, GAREM2, GARNL3, GAS2L3, GAS6, GASK1B, GCDH, GCN1, GCNT3, GDAP1, GDPD1, GEMIN2, GFOD1, GFOD2, GFRA1, GGA3, GGCT, GGT5, GHR, GIMAP8, GINS1, GINS2, GINS3, GINS4, GIT1, GLA, GLMN, GLRX3, GLYAT, GLYATL1, GMPS, GNA14, GNAZ, GNE, GNG11, GNG7, GNL3, GNMT, GNPDA1, GNPTG, GOLGA8N, GOSR2, GOT2, GP6, GPATCH4, GPC3, GPD2, GPIHBP1, GPM6A, GPN1, GPR17, GPR19, GPR84, GPRIN1, GPSM2, GPT, GPT2, GRB10, GRB2, GRHPR, GRK6, GRN, GSAP, GSK3A, GSTK1, GSTM5, GSTZ1, GTF2IRD2, GTF2IRD2B, GTF3C2, GTPBP4, GTSE1, GYG1, GYS2, H1-5, H2AC12, H2AX, H2AZ1, HAAO, HADH, HADHB, HAGH, HAO1, HASPIN, HAT1, HAUS1, HAUS5, HAUS6, HAUS8, HAVCR1, HCFC1, HDAC2, HEATR6, HELLS, HELQ, HERPUD1, HGD, HGFAC, HGS, HIBADH, HIBCH, HILPDA, HJURP, HLX, HMGA1, HMGB2, HMGCL, HMGCLL1, HMGCS2, HMGN4, HMMR, HNMT, HNRNPA2B1, HNRNPA3, HNRNPL, HNRNPLL, HNRNPM, HNRNPR, HNRNPU, HOMER1, HOMER2, HP, HPD, HPDL, HPN, HPR, HPX, HRAS, HROB, HSD11B1, HSD17B4, HSD17B6, HSD17B8, HSF2, HSF2BP, HSP90AB1, HSPA12B, HSPA14, HTR2B, IAPP, IARS1, IDNK, IFI27L2, IFI30, IFIT1, IFT52, IFT56, IGF2BP2, IGF2BP3, IGFBP4, IGFBP7, IGIP, IGSF23, IGSF3, IKBIP, IKBKE, IL12A, IL1A, IL27, IL33R, IL4I1, ILF2, ILF3, IMMP2L, INAVA, INCA1, INCENP, INMT, INPP5F, INS-IGF2, INSR, INTS4, INTS8, IP6K1, IPO9, IQCB1, IQGAP2, IQGAP3, IRS2, ISCU, ISG20L2, ITGB3BP, ITIH1, ITPRIP, IVD, IYD, JAM2, JDP2, JMJD6, JPT1, KANK3, KATNA1, KAZN, KBTBD11, KCNB1, KCND3, KCNE2, KCNK17, KCNK9, KCNMB3, KCTD17, KDM1A, KDM8, KDR, KHDRBS1, KIAA0930, KIF11, KIF14, KIF15, KIF18A, KIF18B, KIF20A, KIF20B, KIF23, KIF24, KIF26A, KIF2A, KIF2C, KIF4A, KIF5A, KIFC1, KISS1R, KLC2, KLC4, KLF2, KLF9, KLHDC1, KLHDC10, KLHDC2, KLHL23, KLHL8, KLKB1, KLRF1, KMT5A, KNG1, KNOP1, KNSTRN, KNTC1, KPNB1, KRABD3, KRCC1, KREMEN2, KRT27, KTI12, LAPTM4B, LARP4B, LBR, LCAT, LCN6, LDB2, LDB3, LDHD, LDLRAD2, LGI1, LHFPL2, LHPP, LHX3, LIG1, LIMK1, LIMS2, LIN9, LINGO4, LMF1, LMNB1, LMNB2, LMO2, LMOD1, LONP2, LPCAT1, LRIT3, LRR1, LRRC1, LRRC32, LRRC59, LRRC70, LSM12, LSM2, LTV1, LYAR, LYRM9, MACIR, MACROD1, MACROH2A1, MAD2L1, MAFG, MAGI1, MAMDC2, MAMSTR, MAN1C1, MAOB, MAP3K7CL, MAPKAPK5, MAPRE1, MARCKS, MARF1, MARS1, MASP1, MASP2, MASTL, MAT1A, MBNL2, MBOAT7, MCCC2, MCEE, MCM10, MCM2, MCM3, MCM4, MCM5, MCM6, MCM7, MCM8, MCRS1, MDC1, MDK, ME2, MED24, MED8, MEGF6, MELK, MEP1A, METRN, METTL1, METTL14, METTL21A, METTL23, METTL2A, METTL6, MEX3A, MGME1, MGST2, MIA2, MICB, MICU3, MIMS2, MIP, MIS18A, MKI67, MLXIPL, MLYCD, MMAA, MMD, MMP1, MMP10, MMP12, MMP9, MMRN2, MMS22L, MND1, MNMIP1, MOCS2, MOGAT2, MPPED1, MPV17, MPZL1, MRE11, MREG, MRGBP, MROH8, MRPL9, MRPS23, MRTO4, MSANTD3, MSH2, MSH6, MSI1, MSTN, MSTO1, MT-ATP6, MT-CO1, MT-CO2, MT-CO3, MT-CYB, MT-ND1, MT-ND3, MT-ND4, MT-ND4L, MT-ND5, MT-ND6, MTA2, MTA3, MTARC2, MTBP, MTCL2, MTF2, MTFR2, MTHFD1, MTHFD1L, MTMR10, MTMR2, MTNAP1, MTRFR, MXD3, MXI1, MYB, MYBL1, MYBL2, MYCL, MYCT1, MYL6B, MYLK, MYLK2, MYO10, MYO19, MYO1B, MYOM2, MYOZ2, MYRIP, MZT1, N4BP2L1, NAA25, NAA40, NAA50, NAALADL2, NABP2, NADK2, NAP1L1, NARF, NARS1, NASP, NAT10, NAT2, NAT9, NAXD, NCAPD2, NCAPD3, NCAPG, NCAPG2, NCAPH, NCAPH2, NCBP2, NCOA5, NDC1, NDC80, NDE1, NDRG1, NDRG2, NDRG3, NDUFA5, NDUFAF1, NDUFAF2, NEDD1, NEIL1, NEIL3, NEK2, NEMP1, NEU1, NEURL3, NFASC, NFIA, NFIC, NFIX, NHERF2, NIF3L1, NIFK, NKIRAS2, NLE1, NLRP6, NME1, NME6, NMRK1, NOL10, NOL11, NOLC1, NONO, NOP2, NOP56, NOP58, NOSTRIN, NOTCH4, NOVA2, NPC1, NPLOC4, NPM1, NPR1, NPR3, NPY1R, NR1I2, NR2C2AP, NR3C2, NRAS, NRBP1, NRCAM, NRM, NRSN2, NSD2, NSF, NSUN6, NT5C3B, NT5DC2, NT5DC4, NTF3, NUBPL, NUCLEOLIN, NUDCD1, NUDT1, NUF2, NUP107, NUP155, NUP188, NUP205, NUP210, NUP37, NUP43, NUP62, NUP85, NUP93, NUSAP1, NXT1, OCEL1, ODC1, OGA, OGDHL, OGN, OIP5, OLA1, OMD, ORC1, ORC6, OSBP, OSGIN2, OTX1, P2RX4, P2RY8, P3H1, PA2G4, PACC1, PACRG, PAFAH1B3, PAFAH2, PAH, PAK1, PAK1IP1, PANK1, PAQR4, PARP1, PARPBP, PBK, PBLD, PCCA, PCDH12, PCK1, PCK2, PCLAF, PCNA, PCNX1, PCYOX1, PDCD10, PDCL3, PDE2A, PDE7A, PDE7B, PDE8A, PDGFD, PDK3, PDK4, PDLIM2, PDLIM5, PDSS1, PDZD4, PEAR1, PEBP1, PEBP4, PECR, PER1, PES1, PEX11A, PEX11G, PFDN4, PFKFB1, PFKFB4, PGD, PGM5, PGP, PGRMC1, PGRMC2, PGS1, PHB1, PHF19, PHF5A, PHOSPHO2-KLHL23, PHTF2, PHYKPL, PIF1, PIGP, PIGS, PIGU, PIK3R1, PIMREG, PINK1, PIPOX, PJA1, PKIB, PKM, PKMYT1, PLA2G12A, PLAT, PLCB1, PLCG2, PLEKHB1, PLEKHG2, PLG, PLIN1, PLIN3, PLIN4, PLIN5, PLK1, PLK4, PLOD2, PLPP3, PLPP6, PLVAP, PLXNA1, PM20D2, PNCK, PNMA8B, PNO1, PNPLA7, POC1A, POC5, POGK, POGLUT2, POLA1, POLA2, POLD1, POLD3, POLE2, POLE3, POLG2, POLQ, POLR1G, POLR2D, POLR3C, PON1, PON3, POP1, POU2AF3, POU5F1B, POU6F1, PPARA, PPAT, PPFIA4, PPHLN1, PPIA, PPID, PPIL1, PPL, PPM1A, PPM1G, PPME1, PPP1CC, PPP1R14A, PPP4R1, PPP6R1, PPT1, PRAME, PRC1, PRELID2, PRELID3B, PRIM1, PRIM2, PRKAG2, PRKCD, PRKCI, PRKDC, PRMT1, PRMT3, PROC, PROZ, PRPF19, PRPF38A, PRPF4, PRR11, PRR19, PRR7, PRRT1, PSD4, PSMC3IP, PSMC4, PSMD1, PSMD11, PSMD14, PSMD2, PSMD3, PSME3, PSMG1, PSPH, PSRC1, PTBP1, PTBP3, PTCHD4, PTGDR, PTGER3, PTGES3, PTGES3L, PTH1R, PTMA, PTPDC1, PTPN23, PTPRB, PTPRN2, PTRH2, PTTG1, PUS1, PUS10, PUS7, PWP1, PYGM, PYGO2, QDPR, QPCT, QRFPR, QRSL1, QSER1, QTGAL, R3HDM1, R3HDM2, RAB17, RAB35, RAB42, RACGAP1, RAD1, RAD18, RAD21, RAD51, RAD51AP1, RAD51C, RAD51D, RAD54B, RAD54L, RADX, RAE1, RALGAPA1, RALY, RAMP1, RAMP3, RAN, RANBP1, RANBP10, RANBP3L, RAPGEF2, RAPGEF3, RASIP1, RASSF3, RBBP7, RBBP8, RBL1, RBL2, RBM12, RBM14, RBM17, RBM19, RBM43, RBM45, RBMS3, RBMX, RBP4, RBP5, RBP7, RCAN1, RCC1, RCC2, RCL1, RCN2, RDH16, RDH5, RDM1, RECQL4, REEP2, REEP4, REEP5, RELL2, RELT, REPS2, RETREG1, RETSAT, REXO4, REXO5, RFC2, RFC3, RFC4, RFC5, RFWD3, RGCC, RGN, RGS6, RHEBL1, RHNO1, RHOB, RHOU, RIBC2, RIDA, RILP, RINL, RIOK1, RIOX2, RIPK2, RIPOR3, RIT1, RMDN2, RMI2, RNASE4, RNASEH1, RNASEH2A, RNF125, RNF144B, RNF145, RNF157, RNF2, RNF26, RNF34, RNF8, RNFT2, ROBO1, ROBO4, RORA, RORC, RPAP3, RPH3AL, RPIA, RPL17, RPN2, RPS6KA2, RRAGD, RRM1, RRM2, RRP1, RRP12, RRP36, RRP9, RTKN2, RTN3, RTP3, RUMY1, RUMY2, RUMY3, RUMY4, RUNDC3B, RUNX1T1, RUSC1, RUVBL1, S1PR1, SAAL1, SAC3D1, SACK1D, SAE1, SALL2, SAMD4A, SANBR, SAP130, SAP30, SAP30BP, SAPCD2, SART3, SASS6, SAT1, SAV1, SAXO4, SBDS, SCAMP3, SCARF1, SCML2, SCN4A, SCN4B, SCNM1, SCNN1D, SCP2, SCRIB, SDHD, SEC14L2, SEC14L3, SEC24B, SEC31B, SEC62, SEH1L, SELENBP1, SELENOO, SELP, SENP1, SENP8, SEPSECS, SEPTIN4, SEPTIN9, SERPINA10, SERPINA4, SERPINC1, SERPIND1, SERPINF2, SERPING1, SERPINI1, SET, SF3A2, SF3A3, SF3B4, SFN, SFPQ, SFR1, SGO1, SGO2, SGTB, SH3BP1, SH3BP4, SH3D19, SHC2, SHCBP1, SHH, SHISA3, SHKBP1, SHLD3, SHMT1, SHPK, SHROOM4, SIAE, SIK2, SIRAL1, SIRT3, SIRT5, SKA1, SKA2, SKA3, SKP2, SLBP, SLC10A1, SLC16A2, SLC16A3, SLC17A2, SLC1A4, SLC1A5, SLC22A1, SLC22A15, SLC22A25, SLC23A2, SLC25A19, SLC25A34, SLC25A42, SLC25A47, SLC26A11, SLC26A6, SLC26A8, SLC27A2, SLC27A5, SLC28A1, SLC2A2, SLC35E4, SLC36A1, SLC36A4, SLC38A1, SLC38A12, SLC39A1, SLC41A2, SLC46A3, SLC4A4, SLC52A2, SLC6A12, SLC6A13, SLCO2A1, SLF1, SMAD6, SMAP1, SMARCA2, SMARCA4, SMARCC1, SMARCD1, SMC1B, SMC2, SMC4, SMG5, SMG9, SMIM14, SMIM45, SMOC1, SMPD4, SMPDL3B, SMR3A, SMS, SMYD5, SNED1, SNRK, SNRNP40, SNRPA, SNRPA1, SNRPB, SNRPC, SNRPD1, SNRPD2, SNRPF, SNRPG, SNX19, SNX7, SOAT1, SOCS2, SORBS2, SORD, SORL1, SOX12, SOX17, SPAAR, SPAG5, SPARCL1, SPATA18, SPATC1L, SPATS2, SPC24, SPC25, SPDL1, SPDYC, SPG7, SPHK1, SPINDOC, SPNS2, SPOCD1, SPP1, SPP2, SPRING1, SPRYD4, SPSB3, SRD5A1, SRD5A2, SRL, SRMS, SRP68, SRPK1, SRR, SRRT, SRSF1, SRSF12, SRSF2, SRSF3, SRSF5, SRSF9, SS18L1, SSB, SSH2, SSRP1, ST3GAL6, ST6GALNAC3, STARD3NL, STARD5, STBD1, STEAP4, STIL, STIP1, STK26, STMN1, STOX1, STPG3, STT3A, STX1A, STX1B, STX6, STXBP4, SUCLG2, SULT1B1, SULT1C2, SULT4A1, SUMO2, SUN2, SUOX, SUPT3H, SUSD1, SUV39H1, SUV39H2, SUZ12, SYNCRIP, SYNGR2, SYNGR4, SYNJ2BP, SYNPO, SYNPO2, SYT9, TACC3, TACR1, TAF1B, TAF1C, TAF3, TAF6, TAF7L, TAF9, TAFA1, TAL1, TAPT1, TARS1, TAT, TBC1D24, TBC1D31, TBCK, TBXA2R, TCERG1, TCF19, TCF21, TCF3, TCF4, TCOF1, TCP1, TDG, TDP1, TDRD3, TDRKH, TECTA, TEDC2, TEFM, TEK, TERB2, TERF2IP, TERT, TET1, TEX10, TEX19, TFR2, TFRC, TGFBR3L, THAP9, THBS3, THNSL1, THOC5, THSD1, TICRR, TIE1, TIMCC, TIMELESS, TINAG, TIPIN, TK1, TK2, TKT, TLCD1, TLCD3B, TLDC2, TLK2, TM4SF18, TM6SF2, TMBIM6, TMEM100, TMEM106C, TMEM107, TMEM129, TMEM134, TMEM140, TMEM143, TMEM150C, TMEM178A, TMEM185B, TMEM192, TMEM201, TMEM204, TMEM220, TMEM225B, TMEM233, TMEM237, TMEM243, TMEM254, TMEM47, TMEM65, TMEM88, TMEM97, TMPO, TMPRSS6, TMT1A, TNFAIP8L2-SCNM1, TNFRSF11A, TNNT1, TNNT3, TNRC6A, TNS2, TOMM34, TOMM40, TOMM5, TONSL, TOP2A, TOP6BL, TOPBP1, TPD52L2, TPGS2, TPM3, TPMT, TPPP2, TPRG1, TPRKB, TPX2, TRAF2, TRAF5, TRAFD1, TRAIP, TRAM1L1, TREM2, TRIB3, TRIM28, TRIM31, TRIM37, TRIM45, TRIM54, TRIM59, TRIM6, TRIM65, TRIP13, TRMT6, TRNP1, TROAP, TSC22D3, TSEN54, TSNAXIP1, TSPAN31, TSPAN9, TST, TTC19, TTC27, TTC36, TTC38, TTF2, TTI1, TTK, TTLL4, TTPA, TUBA1B, TUBA1C, TUBB, TUBD1, TUBG1, TUFT1, TWNK, TXK, TXNDC9, TXNIP, TYMS, TYRO3, U2AF2, U2SURP, UBA2, UBAP1L, UBAP2, UBAP2L, UBE2C, UBE2D1, UBE2D3, UBE2E1, UBE2I, UBE2M, UBE2N, UBE2O, UBE2QL1, UBE2S, UBE2T, UBE2Z, UBE3D, UCK2, UGP2, UGT2B10, UGT2B15, UHRF1, UNK, UPB1, UPF3B, UPK3A, UQCC6, UQCRH, URB2, USHBP1, USP1, USP14, USP36, USP39, USP50, USP53, UTP18, UTP20, UTP6, UXS1, VAMP2, VAT1, VCF1, VIPR1, VMA12, VPS29, VPS37C, VPS72, VPS9D1, VRK1, VRK2, VSTM4, VTI1B, VWA8, VWF, VXN, WASF1, WASHC5, WBP1L, WDCP, WDHD1, WDR4, WDR45B, WDR54, WDR59, WDR62, WDR75, WDR76, WDR77, XPNPEP1, XPO5, XPO6, XPOT, XRCC2, XRCC3, XRCC6, XTBD1, YAE1, YARS1, YBX1, YEATS2, YIF1B, YWHAQ, YWHAZ, ZBTB12, ZBTB16, ZBTB7C, ZC2HC1A, ZC2HC1C, ZC3H13, ZC3H6, ZCCHC24, ZDHHC13, ZFP69B, ZFTA, ZFYVE21, ZFYVE28, ZKSCAN1, ZMAT1, ZMYND12, ZMYND19, ZNF107, ZNF18, ZNF207, ZNF276, ZNF296, ZNF367, ZNF423, ZNF473, ZNF521, ZNF530, ZNF540, ZNF589, ZNF681, ZNF695, ZNF71, ZNF724, ZNF738, ZNF75D, ZNF765, ZNF792, ZNF816, ZNF837, ZNF85, ZNF862, ZNF93, ZSCAN20, ZWILCH, ZWINT
Column: peerj-09-12197-s003.csv--Unnamed_0
Caption: negatively correlated genes with Spearman’s correlation coefficient above 0.3 or below −0.3 were extracted (**File S3**)  KPNA2-correlated genes in HCCSpearman correlation nanlysis was used. Only the genes with —correlation coefficient—>0.3 were included  Click here for additional data file

Paper: PMC8462373
